Paper: PMC9617246
Gene lists read by software from the paper's tables and supplementary files (Rummagene). Names were converted to human gene symbols, whatever the organism studied; row order is not kept.

Column: 41467_2022_34145_MOESM4_ESM.xlsx-Figure4-Regulon
Genes (27): BHLHE40, CREM, CTCF, DDIT3, EGR1, ETS1, FOS, FOSB, GTF2B, HCFC1, IRF2, IRF3, IRF7, IRF9, JUNB, JUND, KLF6, MXI1, PML, POLR2A, SMARCA4, SREBF2, STAT1, STAT2, TBX21, YY1, ZNF490

Column: 41467_2022_34145_MOESM4_ESM.xlsx-Figure5-Genes
Genes (28): ACAT2, ADH5, AKR1A1, ALDH9A1, ATP5F1C, ATP5MC2, ATP5PD, ATP5PF, ATP5PO, CBR1, COX6B1, ENO1, GAPDH, GLO1, GSTK1, GSTP1, LDHB, MDH1, MDH2, NDUFB3, NDUFB4, NDUFB5, NDUFB6, PDHB, PGK1, PPA1, TPI1, UQCR10

Column: 41467_2022_34145_MOESM4_ESM.xlsx-Supplement_Figure6-features_plot
Genes (45): ACKR1, CAPS, CD1C, CD3D, CD3E, CD4, CD68, CD74, CD79A, CD8A, CD8B, CIMAP3, CLDN5, COL1A1, COL1A2, COL3A1, CPA3, CSTA, EGFL7, GAPDH, GZMB, IFITM3, IL32, ISG15, KRT13, MKI67, MS4A1, MX1, MZB1, NKG7, PCLAF, S100A8, S100A9, SCGB3A2, SFTPB, SFTPC, SPMIP6, SPRR3, STMN1, TNFRSF4, TOP2A, TPSAB1, TPSB2, TYROBP, XBP1

Column: 41467_2022_34145_MOESM4_ESM.xlsx-Supplement_Figure6-ISG_realated_genes
Genes (98): ADAR, AIF1, APOL6, BST2, C1QA, CARD16, CASP1, CCL3, CCL4, CCL5, CHMP5, CMPK2, CXCL10, DDX60, DHX58, DRAP1, DYNLT1, EIF2AK2, FBXO6, FCGR1A, GADD45B, GBP1, GBP5, HERC5, HERC6, HES4, HSH2D, IFI16, IFI27, IFI35, IFI44, IFI44L, IFI6, IFIT1, IFIT2, IFIT3, IFIT5, IFITM1, IFITM2, IFITM3, IFNAR1, IFNAR2, IFNG, IFNGR1, IFNGR2, IFNLR1, IP6K2, IRF7, IRF8, IRF9, ISG15, ISG20, LAP3, LGALS3BP, LGALS9, LY6E, MT2A, MX1, MX2, NMI, OAS1, OAS2, OAS3, OASL, OTOF, PARP10, PARP12, PARP14, PARP9, PHF11, PLSCR1, PML, PSMB9, RBCK1, REC8, RIGI, RSAD2, SAMD9, SAMD9L, SCO2, SERPING1, SOCS1, SP100, SP110, SPATS2L, STAT1, STAT2, TAP1, TCN2, TMEM140, TNFSF10, TRIM22, UBE2L6, UNC93B1, WARS1, XAF1, ZBP1, ZC3HAV1

Column: 41467_2022_34145_MOESM4_ESM.xlsx-Supplement_Figure6-Fibrosis_realated_genes
Genes (17): AKT1, CCL2, CCN2, COL1A1, CTNNB1, FN1, ITGB1, KLF5, MMP14, MMP2, NOX4, PLAUR, PPARG, SHH, SIRT1, SMAD7, TGFB1
